Paper: PMC5122405
Source: Rummagene, which extracts columns of genes from supplementary tables. Genes are given as human symbols even where the study used another organism, and not in the table's order.

Column: oncotarget-07-38487.nxml--Gene
Caption: network property (the intramodular connectivity (IMC) and module membership (MM)) (Figure 3D). The top **1**  Top 15 hub genes in MEtan module as defined by intramodular connectivity and module membershipSPXADGRE1EXO1GPR88LOC645166EGR3MT1XVARSC19orf48HMGA1TMEM56ABCA8GNEAFPRGL1
Genes (13): ABCA8, ADGRE1, AFP, EGR3, EXO1, GNE, GPR88, HMGA1, MT1X, RGL1, SPX, TLCD4, VARS1
